Gene lists read by software from the paper's tables and supplementary files (Rummagene). Names were converted to human gene symbols, whatever the organism studied; row order is not kept.

Genes (2004): AACS, AASDH, ABCB9, ABCC4, ABCC5, ABHD11, ABHD18, ABI1, ABR, ACAD9, ACBD3, ACIN1, ACOT2, ACOT7, ACOX3, ACTN1, ACTR3B, ACVR1B, ACYP1, ADARB1, ADCY9, ADGRA3, ADNP, ADSS2, AFF1, AFF3, AFG3L2, AFTPH, AGAP1, AGAP2, AGAP3, AGL, AGO3, AGPAT3, AHCTF1, AHSA1, AKAP10, AKAP13, AKAP8L, AKAP9, AKNA, ALCAM, ALDH3A2, ALDOA, ALG13, ALKBH1, ALKBH3, ALKBH8, ALMS1, ALS2, AMD1, AMFR, AMZ2, ANAPC1, ANAPC10, ANAPC13, ANAPC5, ANK3, ANKFY1, ANKIB1, ANKLE2, ANKMY1, ANKRA2, ANKRD10, ANKRD11, ANKRD13C, ANKRD17, ANKRD26, ANKRD27, ANKRD46, ANKRD50, ANKRD54, ANKS1A, ANLN, ANP32B, ANTXR1, AOPEP, AP3M2, AP5M1, APAF1, APBB2, APC, API5, APLN, APMAP, APPBP2, APPL1, APTX, AQR, AR, ARCN1, ARF5, ARFGAP1, ARFGEF1, ARFGEF2, ARFGEF3, ARHGAP17, ARHGAP21, ARHGAP35, ARHGEF10, ARHGEF11, ARHGEF26, ARHGEF37, ARHGEF7, ARID1B, ARID2, ARID4A, ARID5B, ARIH2, ARK2N, ARL13B, ARMC7, ARMC8, ARMH3, ARNT2, ARPC3, ARPP19, ARRDC2, ASAH1, ASB1, ASB13, ASB7, ASCC2, ASCC3, ASH1L, ASPH, ASPM, ASXL1, ATAD2, ATAD2B, ATAD3B, ATAD5, ATE1, ATF6, ATF7, ATF7IP, ATG2B, ATG4A, ATG4B, ATG7, ATL2, ATM, ATP11B, ATP13A3, ATP2A2, ATP2B1, ATP5MK, ATP9B, ATR, ATRN, ATRX, ATXN2, AUH, AUP1, AVL9, AXIN1, AZI2, B3GALNT2, B3GLCT, B4GALNT1, B4GALNT3, B4GALT4, BAIAP2, BARD1, BAZ1A, BAZ1B, BAZ2A, BBS7, BCAP29, BCAR1, BCCIP, BCL11A, BCL2L11, BCL7C, BCL9, BCLAF3, BCOR, BCR, BDH1, BDP1, BICD1, BICDL1, BICRAL, BIN3, BIRC2, BIRC6, BLCAP, BLM, BLTP1, BLTP3A, BLTP3B, BLZF1, BMP1, BMP2K, BMPR1A, BMPR2, BNIP2, BPGM, BPTF, BRAF, BRD1, BRD10, BRD3, BRD4, BRD7, BRF1, BRI3BP, BRIP1, BRPF1, BSG, BTAF1, BTBD7, BTG3, BUB1, BUB3, BUD23, BZW2, C12orf76, C21orf58, C2CD2, C2CD3, C5orf34, C5orf63, C6orf132, C6orf89, CAB39, CABIN1, CABLES1, CACNA2D2, CALD1, CALM1, CALU, CAMK2D, CAMK2G, CANT1, CANX, CAPN15, CAPRIN1, CAPZB, CARD8, CARNMT1, CASD1, CASZ1, CBLB, CBLL1, CCAR1, CCDC138, CCDC14, CCDC150, CCDC163, CCDC186, CCDC32, CCDC34, CCDC66, CCDC88A, CCDC88C, CCDC93, CCNI, CCNL1, CCNL2, CCNT1, CCP110, CCSER2, CCT2, CCT3, CCT4, CD44, CD46, CD47, CDADC1, CDC14A, CDC23, CDC25C, CDC27, CDC42BPA, CDC42SE2, CDC45, CDC50A, CDC73, CDCA4, CDCA7, CDCP1, CDH1, CDH6, CDH7, CDK13, CDK19, CDK5RAP2, CDKAL1, CDR2, CELSR1, CEMIP2, CENPF, CENPI, CENPL, CENPN, CENPQ, CEP104, CEP120, CEP128, CEP135, CEP170, CEP192, CEP250, CEP290, CEP350, CEP57, CEP57L1, CEP68, CEP70, CEP72, CEP76, CEP78, CEP83, CEP85, CFAP69, CFAP91, CFLAR, CHAF1A, CHCHD3, CHD1L, CHD4, CHD6, CHD7, CHD8, CHEK2, CHFR, CHID1, CHLSN, CHM, CHORDC1, CHPT1, CHST10, CHST15, CHTOP, CHUK, CIRBP, CIT, CKB, CKMT1A, CLASP1, CLASP2, CLCN3, CLCN5, CLCN7, CLDN15, CLEC16A, CLIP1, CLIP2, CLK3, CLK4, CLMN, CLN8, CLSPN, CMC2, CNIH4, CNKSR2, CNNM1, CNNM2, CNOT2, CNOT4, CNOT6, CNOT6L, CNPY3, CNST, CNTLN, CNTRL, COA1, COBL, COG2, COG3, COMMD4, COMT, COQ4, COX10, CRBN, CREBRF, CROT, CRTC1, CRTC2, CRTC3, CSNK1D, CSNK1G2, CSNK1G3, CSPP1, CSTF3, CTBP1, CTDP1, CTDSP1, CTDSPL2, CTNND2, CTPS1, CUL1, CUL4A, CUL5, CUL9, CWC25, CWC27, CWF19L2, CXXC1, CYB5D2, CYBC1, CYLD, CYP20A1, CYRIB, DAZAP1, DCAF1, DCAF10, DCAF5, DCAF6, DCBLD2, DCP1A, DCP2, DCPS, DCUN1D4, DDHD1, DDHD2, DDIAS, DDX24, DDX31, DDX39A, DDX3X, DDX3Y, DDX41, DDX5, DDX51, DEDD2, DEF8, DEK, DENND10, DENND11, DENND1A, DENND1B, DENND4A, DENND5B, DEPDC5, DGCR2, DGKD, DHX15, DHX30, DHX37, DHX57, DHX8, DICER1, DIDO1, DIP2A, DIP2C, DIS3, DIS3L2, DISP1, DLG1, DLG5, DLGAP1, DLGAP5, DLST, DMXL1, DMXL2, DNA2, DNAAF5, DNAJB14, DNAJB4, DNAJB6, DNAJC12, DNAJC21, DNAJC24, DNAJC27, DNAJC6, DNASE1, DNMT3A, DNMT3B, DNPEP, DOCK3, DOCK5, DOCK7, DOCK8, DOCK9, DOP1A, DOT1L, DPH7, DPM1, DPP8, DPP9, DPY19L3, DPY19L4, DPYSL5, DSEL, DST, DSTYK, DTD1, DTNA, DTNB, DTNBP1, DTWD2, DUSP3, DUSP8, DUT, DVL3, DYNC1H1, DYNC1LI1, DYNC1LI2, DYNC2H1, DYNLT1, DYRK2, E2F3, E2F4, E2F6, E2F7, ECE1, ECHDC2, ECI1, ECPAS, ECT2, EDRF1, EED, EEF2K, EGFR, EGR1, EHBP1, EHD4, EHF, EIF1, EIF2AK2, EIF2AK4, EIF2S1, EIF3A, EIF3B, EIF3E, EIF3K, EIF4E2, EIF4ENIF1, EIF4G1, EIF4G3, EIF5, ELAPOR2, ELAVL1, ELF2, ELL2, ELMO1, ELMOD3, ELOVL5, ELP2, ELP5, ELP6, EMD, EMSY, ENOSF1, ENOX1, ENTR1, EP400, EPB41L4B, EPC1, EPG5, EPHA3, EPHA6, EPHA7, EPHX2, EPS15L1, ERBB2, ERBIN, ERC1, ERCC6L2, ERICH1, ERN1, ESCO1, ESRP1, ESRP2, ESYT2, ETF1, ETV5, EVA1C, EVC, EWSR1, EXD2, EXD3, EXO1, EXOC2, EXOC6, EXOSC10, EXOSC9, EYA3, EZH1, EZH2, EZR, F3, FAAP20, FAH, FAIM, FAM110B, FAM114A1, FAM120A, FAM120B, FAM120C, FAM135A, FAM13A, FAM13B, FAM162A, FAM178B, FAM184A, FAM185A, FAM193A, FAM193B, FAM81A, FANCA, FANCC, FANCI, FARP2, FASTKD4, FBXL18, FBXL20, FBXO10, FBXO28, FBXO3, FBXO31, FBXO38, FBXO42, FBXO7, FBXW2, FBXW7, FCHO2, FDFT1, FDX1, FERRY3, FGD4, FGD6, FGFR3, FHIP1B, FIG4, FIRRM, FKBP11, FKBP14, FLNB, FMR1, FNBP1, FNBP1L, FNBP4, FNDC3A, FNTA, FOCAD, FOLH1, FOXK1, FOXK2, FOXP1, FRAS1, FRMD8, FRY, FRYL, FTO, FUBP1, FUBP3, FUS, FXR1, FYCO1, GABPB1, GABRB3, GAK, GALC, GALNT10, GALNT11, GALNT2, GAPDH, GAPVD1, GART, GATD1, GATD3, GCFC2, GDAP2, GDI2, GDNF, GEMIN5, GFOD1, GFOD2, GGPS1, GIGYF2, GIT2, GLG1, GLRX3, GLS, GMEB2, GMPS, GNAI2, GNB5, GNL2, GNPTAB, GOLGA1, GOLGA3, GOLGB1, GOLIM4, GOLM2, GON4L, GPATCH2, GPATCH2L, GPBP1L1, GPR107, GPSM2, GPT2, GRB10, GREB1L, GRIN1, GRIN3A, GRK3, GRM8, GSE1, GSKIP, GSPT1, GSR, GSTCD, GSTK1, GSTM4, GTF2E1, GTF2I, GTF3C2, GTF3C4, GTF3C5, GUCY1A2, HACD2, HAGHL, HAPSTR1, HAUS2, HBP1, HBS1L, HDAC1, HDAC2, HDAC7, HDAC8, HDGF, HDGFL2, HDHD5, HDLBP, HEATR3, HEATR5B, HEBP2, HECTD1, HECTD2, HECTD4, HELLS, HELZ, HERC2, HERC4, HERPUD1, HGF, HIPK2, HM13, HMGXB3, HMOX2, HNF4G, HNRNPA1L2, HNRNPD, HNRNPDL, HNRNPH1, HNRNPH3, HNRNPL, HNRNPLL, HNRNPM, HNRNPR, HOOK2, HOOK3, HP1BP3, HPS3, HSPA8, HTT, HUS1, HYCC2, IARS1, IBA57, ICE1, ICE2, IDE, IFNAR1, IFT43, IFT54, IFT88, IGF1R, IGF2BP3, IGF2R, IGHMBP2, IKBKB, IL17RA, IL18BP, IL6R, ILF3, IMMT, IMPA1, INF2, ING3, ING5, INIP, INO80, INO80C, INO80E, INPP5A, INSR, INTS14, INTS15, INTS3, INTS4, INTS6, INTS6L, INTS7, INTS9, INVS, IPO9, IPPK, IQCE, IQSEC2, IREB2, ISCU, ITFG2, ITPA, ITPKB, ITPR2, ITPR3, ITPRID2, ITSN1, IVNS1ABP, JADE1, JADE2, JAK2, JMJD1C, JMJD6, KANK1, KANSL1, KANSL2, KAT6A, KAT8, KATNAL2, KCMF1, KCNH2, KCNMA1, KCNQ5, KCTD1, KCTD3, KDM2A, KDM2B, KDM3B, KDM4A, KDM4B, KDM4C, KDM5A, KDM5B, KDM5C, KDM6A, KHDC4, KIAA0232, KIAA0586, KIAA1328, KIAA1549, KIDINS220, KIF11, KIF13A, KIF13B, KIF16B, KIF18A, KIF1B, KIZ, KLF3, KLF7, KLHDC4, KLHL18, KLHL2, KLHL20, KLHL24, KLHL28, KLHL42, KLHL7, KMT2C, KMT2E, KMT5A, KMT5B, KNL1, KPNA1, KREMEN2, KRIT1, KTN1, L2HGDH, LACTB, LAMA5, LAMB2, LANCL2, LARP1, LARP1B, LARP4, LAS1L, LASP1, LATS1, LBR, LDB1, LDHA, LDLR, LETMD1, LGALS8, LIMCH1, LIMK2, LIN52, LIN9, LMBR1, LMLN, LMO4, LMTK2, LONP2, LONRF3, LPAR3, LPIN1, LRCH3, LRP11, LRP6, LRP8, LRRC37B, LRRC59, LRRC61, LRRC8A, LRRC8E, LRRFIP2, LSM12, LSM14B, LSM6, LTAP1, LTBP1, LTBP4, LTN1, LYRM1, LYRM4, MACF1, MAEA, MAGEA12, MAGI3, MAGT1, MAML3, MAN1C1, MAP3K14, MAP3K21, MAP3K3, MAP3K4, MAP3K5, MAP3K9, MAP4, MAP4K4, MAP7D1, MAPK1, MAPK14, MAPK1IP1L, MAPK8IP3, MAPRE2, MARCHF5, MARCHF6, MARCHF7, MARK3, MAST2, MASTL, MATCAP2, MBD1, MBIP, MBNL1, MBOAT7, MBTPS2, MCCC1, MCCC2, MCM10, MCM3, MCM3AP, MCM5, MCM8, MCM9, MCMBP, MCPH1, MCTP2, MDN1, MEAF6, MECP2, MED13, MED15, MED27, MED8, MEF2A, MET, METAP2, METTL16, METTL17, METTL23, METTL6, MFF, MFN1, MFSD8, MGA, MGAT1, MGRN1, MIA3, MICAL2, MICAL3, MIGA1, MINDY2, MISO1, MKKS, MKLN1, MLPH, MLXIP, MMP16, MMS22L, MOB2, MOCOS, MON1B, MON2, MOSMO, MOSPD1, MPDZ, MPHOSPH8, MPHOSPH9, MPP3, MPRIP, MRPL22, MRPL37, MRPL42, MRPS21, MRPS5, MRTFB, MSANTD2, MSL3, MTA1, MTA2, MTBP, MTCL2, MTERF4, MTF1, MTF2, MTHFD1L, MTHFSD, MTM1, MTMR1, MTMR10, MTMR12, MTOR, MTR, MTSS1, MTX3, MUTYH, MYB, MYCBP2, MYH10, MYO10, MYO19, MYO1B, MYO1E, MYO5C, MYO9A, MYSM1, N4BP1, NAA25, NAA35, NAA60, NAMPT, NAP1L1, NAV1, NAXD, NBEA, NBPF1, NBPF15, NBPF3, NCBP3, NCOA1, NCOA2, NCOA4, NCOA5, NCOA6, NCOA7, NCOR1, NCOR2, NDC1, NDC80, NDST1, NDUFAF5, NDUFAF6, NDUFB6, NDUFC1, NECTIN1, NEDD4, NEDD4L, NEK4, NEK6, NEK9, NETO1, NETO2, NF2, NFASC, NFAT5, NFATC3, NFIC, NFIX, NFX1, NHLRC2, NHSL1, NIBAN1, NIN, NINL, NIPAL3, NIPBL, NKX3-1, NLK, NMNAT2, NMRAL1, NMT1, NOL4L, NOM1, NOP16, NPAS1, NPAS2, NPM1, NR2C1, NRDE2, NRF1, NRP1, NSD1, NSD2, NSD3, NT5C3A, NT5DC3, NUB1, NUDT21, NUFIP1, NUMA1, NUP133, NUP153, NUP160, NUP205, NUP214, NUP42, NUP58, NUP98, NVL, NXPE3, OAZ1, OBSCN, OCLN, ODR4, OGT, ONECUT2, OPA1, ORC5, OSBPL11, OSBPL1A, OSBPL2, OTUD7B, OXR1, PABPN1, PAG1, PAIP2B, PALS1, PANK1, PAPOLA, PARD3, PARD6G, PARP1, PARPBP, PATJ, PAXBP1, PAXIP1, PBRM1, PBX3, PCDH1, PCDH10, PCGF3, PCGF5, PCM1, PCMT1, PCNA, PCNT, PCNX1, PCNX4, PCSK6, PCYT1A, PDCD2, PDE4D, PDE5A, PDE8A, PDK3, PDLIM5, PDPK1, PDS5A, PDS5B, PDSS1, PDXDC1, PDXK, PER2, PEX14, PFKFB3, PGAP2, PGBD1, PGS1, PHACTR4, PHAF1, PHAX, PHB2, PHC3, PHF12, PHF14, PHF20, PHF20L1, PHF21A, PHF3, PHF8, PHIP, PHLDB1, PHLDB3, PHRF1, PHTF2, PI4KA, PIBF1, PIEZO1, PIGG, PIK3C3, PIK3CB, PIKFYVE, PITPNM2, PKP2, PLCB1, PLEKHA5, PLEKHA7, PLEKHM1, PLXNA2, PLXND1, PMEPA1, PML, PMPCB, PMS1, PNISR, PNO1, PNPLA8, POC5, POFUT1, POFUT2, POFUT3, POLA1, POLD3, POLE, POLE2, POLH, POLQ, POLR1A, POLR1B, POLR1E, POLR2B, POLR3A, POM121, POM121C, POMK, POT1, POU2F1, POU6F1, PPA2, PPARA, PPARGC1B, PPFIA1, PPFIBP1, PPFIBP2, PPHLN1, PPIG, PPIP5K2, PPM1H, PPM1K, PPP1CC, PPP1R12B, PPP1R13L, PPP1R21, PPP1R7, PPP1R9A, PPP2R2A, PPP2R5C, PPP4R2, PPP4R3A, PPP4R3B, PPP6R2, PPP6R3, PRAG1, PRDM10, PRDM15, PRKCZ, PRKDC, PRKG1, PRKX, PRPF19, PRPF3, PRR12, PRR14L, PRR7, PRRC2C, PRRG1, PRSS23, PRUNE2, PSAT1, PSD, PSD3, PSEN1, PSIP1, PSMD12, PSMD6, PSMD9, PSME4, PSMG1, PSMG2, PSPC1, PTBP2, PTCH1, PTDSS1, PTEN, PTGES3, PTGFR, PTGR1, PTK2, PTK2B, PTMA, PTPN11, PTPN12, PTPN13, PTPN2, PTPN3, PTPRB, PTPRF, PTPRJ, PTPRK, PUM2, PUM3, PUS7, PVR, PWWP2A, PYM1, QKI, QSOX1, QTGAL, R3HDM1, RAB11FIP3, RAB11FIP4, RAB1A, RAB21, RAB2A, RAB3B, RAB3GAP1, RAB3GAP2, RAB4A, RAB5A, RAB5C, RAC1, RACGAP1, RACK1, RAD1, RAD51C, RAF1, RAI1, RAI14, RALBP1, RALGAPB, RALGPS1, RANBP10, RANBP17, RAPGEF1, RASA2, RASSF7, RAVER2, RBBP4, RBBP6, RBBP8, RBFOX2, RBL1, RBM19, RBM33, RBM39, RBM47, RBM4B, RBPJ, RC3H2, RCBTB1, RCBTB2, RELCH, REPS1, REST, REV3L, RFC1, RFWD3, RGS3, RHOT1, RHOT2, RIC3, RIF1, RILPL1, RIMS2, RIOK2, RIOX2, RIPK1, RIPK2, RNF10, RNF111, RNF121, RNF144A, RNF145, RNF146, RNF214, RNF216, RNF24, RNH1, RNPS1, RO60, RPAP2, RPAP3, RPF2, RPGR, RPGRIP1L, RPL12, RPL28, RPL31, RPL41, RPL5, RPL7A, RPL9, RPRD1A, RPS15, RPS16, RPS19BP1, RPS25, RPS6KA5, RPS6KC1, RPTOR, RPUSD4, RREB1, RRP15, RSBN1, RSF1, RSRP1, RTKN2, RTTN, RUBCN, RUFY2, RUFY3, RUSF1, RWDD4, RXRB, RYK, S100PBP, SACS, SAFB, SANBR, SAP30L, SAR1A, SATB2, SAV1, SAXO6, SBNO1, SBNO2, SCAF11, SCAF4, SCAP, SCAPER, SCIN, SCLT1, SCN8A, SDCCAG8, SDHA, SEC11A, SEC24A, SEL1L, SELENBP1, SELENOF, SELENOP, SELENOT, SEMA6A, SENP1, SENP5, SENP6, SEPSECS, SEPTIN11, SEPTIN9, SETBP1, SETD2, SETD3, SETD4, SETD5, SETD7, SETDB1, SETX, SF3B1, SFSWAP, SFXN5, SGCE, SGMS1, SGSH, SGTA, SH3GLB1, SHC1, SHROOM3, SIK2, SIK3, SIM2, SIN3A, SIN3B, SINHCAF, SIPA1L1, SIPA1L3, SKA3, SLC10A7, SLC11A2, SLC12A2, SLC12A9, SLC13A3, SLC16A14, SLC16A3, SLC20A2, SLC22A23, SLC22A5, SLC23A2, SLC25A12, SLC25A29, SLC25A37, SLC25A39, SLC27A5, SLC2A13, SLC30A5, SLC35B3, SLC35F5, SLC37A1, SLC37A3, SLC38A1, SLC39A10, SLC39A3, SLC39A8, SLC39A9, SLC41A2, SLC45A4, SLC47A1, SLC4A7, SLC68A1, SLC6A11, SLC6A15, SLC6A6, SLC7A5, SLC9A7, SLFN11, SLMAP, SLTM, SMAD6, SMAGP, SMARCA2, SMARCA4, SMARCA5, SMARCAD1, SMC3, SMC4, SMC5, SMCHD1, SMG1, SMG6, SMG7, SMNDC1, SMPDL3A, SMTN, SMYD4, SNAP47, SNAPC5, SNRNP35, SNRPA1, SNRPG, SNUPN, SNW1, SNX14, SNX29, SNX5, SON, SORBS1, SORL1, SORT1, SOS1, SOS2, SPATA33, SPATS2, SPDL1, SPECC1, SPEN, SPG7, SPIDR, SPIRE2, SPRTN, SPRY2, SPTBN1, SPTBN4, SRBD1, SRC, SRCIN1, SRD5A1, SREBF1, SREK1IP1, SRGAP1, SRP19, SRP54, SRRM2, SRRM4, SRRT, SRSF10, SRSF3, SRSF7, SS18L1, SS18L2, SSH1, SSH2, SSU72, ST13, ST14, ST3GAL1, ST3GAL5, ST7L, STAG1, STAMBP, STAU1, STAU2, STIL, STK10, STON2, STRAP, STT3B, STX18, STX3, STX8, STXBP5, STXBP5L, SUCLG1, SUCO, SUFU, SUMF2, SUPT5H, SWAP70, SYK, SYNCRIP, SYNE2, SYNGR2, SYNJ1, SYNJ2, SYNRG, SYTL2, TAB3, TACC1, TACC2, TAF1, TAF1A, TAF1B, TAF5, TAF5L, TAF8, TAMM41, TANK, TAOK1, TAOK3, TAPT1, TARS3, TASOR2, TASP1, TBC1D1, TBC1D14, TBC1D20, TBC1D22B, TBC1D2B, TBC1D30, TBC1D31, TBC1D9, TBC1D9B, TBK1, TBX3, TCAIM, TCEA3, TCERG1, TCF25, TCF3, TCFL5, TCOF1, TCP11L1, TCTN3, TDP1, TDRD3, TDRD7, TEDC1, TENT4A, TEPSIN, TERF2, TESMIN, TET2, TEX10, TFAP2A, TFB2M, TFDP2, THADA, THEM4, TIA1, TIAL1, TICRR, TIMCC, TIMM23B, TIPRL, TJP1, TKT, TLE3, TM9SF4, TMBIM1, TMCC3, TMCO4, TMEFF2, TMEM131, TMEM141, TMEM161B, TMEM168, TMEM201, TMEM209, TMEM245, TMEM41B, TMEM50B, TMEM54, TMEM68, TMEM79, TMEM87A, TMOD2, TMPO, TMTC1, TMTC4, TNFRSF1A, TNIK, TNIP2, TNKS, TNRC18, TNRC6A, TNRC6B, TNRC6C, TNS3, TOGARAM1, TOM1L1, TONSL, TOPBP1, TOR1AIP2, TOR2A, TOX3, TPGS2, TPI1, TPM1, TPM3, TPP2, TPRA1, TPX2, TRA2B, TRAF2, TRAF3, TRAF6, TRAK1, TRAPPC10, TRAPPC13, TRAPPC8, TRHDE, TRIM24, TRIM36, TRIM37, TRIM4, TRIM7, TRIO, TRIP11, TRIP12, TRNT1, TRPM2, TRPM7, TRRAP, TSC1, TSC22D1, TSC22D2, TSEN2, TSLIG3A, TSNARE1, TSPAN14, TSPAN3, TSPYL2, TTBK2, TTC17, TTC19, TTC23, TTC31, TTC7A, TTC7B, TTF2, TTI1, TTLL5, TTPAL, TUBGCP2, TUBGCP3, TUBGCP4, TULP4, TUT4, TXLNG, TXNL1, TXNRD1, TXNRD2, TYW1, TYW3, U2AF2, U2SURP, UBAP1, UBAP2, UBAP2L, UBE2A, UBE2B, UBE2D3, UBE2G2, UBE2I, UBE2J2, UBE3A, UBE3C, UBE4B, UBN2, UBQLN4, UBR1, UBR2, UBR4, UBXN2B, UBXN7, UCHL5, UFD1, UGT8, UHRF2, UIMC1, ULK2, UNC13A, UPF2, UPF3A, UQCC1, URB1, USP10, USP14, USP21, USP22, USP33, USP34, USP37, USP4, USP42, USP43, USP45, USP47, USP53, USP54, USP6NL, USP7, USP8, UTP20, UTY, UVRAG, VAC14, VANGL1, VAPA, VCAN, VDAC3, VEZT, VIRMA, VPS13A, VPS13B, VPS13D, VPS26B, VPS26C, VPS29, VPS36, VPS50, VPS53, VPS54, VPS8, VRK2, VSIG10, VTI1A, VWA8, VWDE, WAPL, WASHC4, WDFY3, WDR11, WDR17, WDR19, WDR20, WDR26, WDR33, WDR35, WDR37, WDR43, WDR45B, WDR48, WDR53, WDR59, WDR62, WDR7, WDR74, WDR75, WHRN, WNK1, WNK2, WSB1, WTAP, WWC1, WWP1, WWP2, XKR6, XPNPEP1, XPO1, XPO4, XPO6, XPR1, XRN1, XTBD1, XYLB, YBX1, YEATS2, YME1L1, YTHDF1, YWHAE, YWHAQ, YWHAZ, YY1AP1, ZBTB1, ZBTB10, ZBTB11, ZBTB16, ZBTB17, ZBTB21, ZBTB35, ZBTB38, ZBTB40, ZC3H11A, ZC3H13, ZC3H15, ZC3H4, ZC3HAV1, ZCCHC4, ZCCHC8, ZDBF2, ZDHHC21, ZDHHC3, ZFAND1, ZFAND4, ZFC3H1, ZFR, ZFTRAF1, ZFYVE16, ZFYVE21, ZFYVE26, ZGRF1, ZKSCAN5, ZMAT3, ZMIZ1, ZMYM2, ZMYM5, ZMYND19, ZMYND8, ZNF107, ZNF141, ZNF142, ZNF160, ZNF174, ZNF195, ZNF207, ZNF215, ZNF236, ZNF239, ZNF253, ZNF254, ZNF264, ZNF273, ZNF28, ZNF292, ZNF33A, ZNF33B, ZNF346, ZNF37A, ZNF384, ZNF407, ZNF420, ZNF429, ZNF430, ZNF451, ZNF462, ZNF473, ZNF496, ZNF507, ZNF519, ZNF532, ZNF544, ZNF592, ZNF638, ZNF644, ZNF669, ZNF687, ZNF704, ZNF71, ZNF714, ZNF724, ZNF727, ZNF738, ZNF74, ZNF771, ZNF786, ZNF789, ZNF793, ZNF800, ZNF839, ZNF875, ZNRF3, ZSCAN2, ZSWIM7, ZW10, ZXDC, ZZEF1, ZZZ3
Column: 13046_2024_2986_MOESM3_ESM.xlsx-Supp_Table_S8-Unnamed_1

Genes (411): ABHD11, ACVR1B, ADNP, AFF3, AGAP1, AGAP3, AGO3, AKAP8L, AKAP9, ALDH3A2, ALDOA, AMD1, ANAPC1, ANAPC5, ANK3, ANKLE2, ANKRD10, ANKRD11, APC, API5, APMAP, APPL1, ARFGEF1, ARHGEF10, ARHGEF11, ARHGEF37, ARIH2, ARMC8, ARRDC2, ASXL1, ATAD2, ATAD3B, ATRX, ATXN2, AUP1, B3GALNT2, BAIAP2, BCCIP, BCOR, BDP1, BICDL1, BLTP1, BLZF1, BPTF, BSG, BTAF1, BUB3, CALU, CANT1, CBLB, CBLL1, CCDC14, CCNL2, CCP110, CD46, CDC45, CEP192, CEP83, CFAP69, CFLAR, CHD1L, CHD4, CHFR, CHLSN, CHPT1, CLIP2, CLK4, CMC2, CNKSR2, COA1, COBL, COMT, COQ4, CROT, CRTC2, CSNK1G3, CSTF3, CUL4A, CUL5, CXXC1, DAZAP1, DCAF1, DCAF6, DCUN1D4, DDHD1, DDX3X, DDX5, DEK, DENND10, DGCR2, DHX30, DICER1, DMXL1, DNAAF5, DNAJB6, DOP1A, DOT1L, DPH7, DPM1, DTNBP1, DYNC1LI2, DYNLT1, E2F6, E2F7, ECI1, EDRF1, EED, EHBP1, EIF2AK4, EIF3E, EIF3K, EIF4E2, ELMOD3, ELP2, ELP5, EMSY, ENOSF1, EP400, EPHX2, ERICH1, ESRP1, ETF1, EWSR1, EXD2, EXOSC10, EXOSC9, EZH2, F3, FASTKD4, FBXO7, FBXW2, FGFR3, FKBP11, FNBP1, FNBP1L, FRMD8, FRYL, FUS, GALNT10, GGPS1, GIT2, GNAI2, GPATCH2, GSE1, HDAC1, HDAC2, HDLBP, HEATR3, HELLS, HGF, HM13, HNRNPH1, HNRNPL, HP1BP3, IARS1, IFT88, IL17RA, ILF3, INF2, INO80E, INSR, INTS3, INVS, IQSEC2, ISCU, ITFG2, KANK1, KATNAL2, KCTD3, KDM2B, KDM5A, KDM6A, KIF16B, KIF1B, KNL1, KREMEN2, LARP1B, LARP4, LBR, LETMD1, LIMCH1, LONP2, LRRC61, LRRFIP2, LSM6, LTBP4, MAP3K9, MAP4, MARCHF7, MAST2, MBD1, MBIP, MBTPS2, MCM3, MCM3AP, MCM5, MED8, METAP2, METTL16, METTL17, METTL23, MLPH, MLXIP, MMS22L, MPHOSPH9, MPRIP, MTERF4, MTMR12, MTR, MTX3, MYO5C, MYO9A, NAA60, NAMPT, NAP1L1, NAXD, NBPF1, NCOA4, NCOR1, NCOR2, NDC80, NDUFAF5, NDUFAF6, NEK9, NFIX, NMRAL1, NRP1, NSD2, NT5C3A, NUMA1, NUP205, NUP214, NVL, OBSCN, ODR4, OGT, OXR1, PAPOLA, PARD3, PATJ, PAXIP1, PCM1, PCNA, PCNX4, PDCD2, PHB2, PHF20L1, PHIP, PHTF2, PIGG, PNISR, POLE2, POLR1B, POM121, POM121C, PPA2, PPARGC1B, PPFIA1, PPHLN1, PPP1CC, PPP1R7, PPP4R2, PPP4R3B, PPP6R3, PRRC2C, PSMD6, PSMD9, PTGES3, PTK2, PTPN3, PVR, PWWP2A, RAB11FIP4, RAB1A, RAB5C, RAC1, RACGAP1, RACK1, RAD51C, RALBP1, RANBP10, RBM39, REPS1, RHOT1, RHOT2, RIMS2, RIPK1, RNF146, RPL28, RPL31, RPL41, RPS6KC1, RSRP1, RUFY3, SCAF11, SDCCAG8, SDHA, SEC11A, SEMA6A, SENP5, SETD2, SETD4, SETD5, SGCE, SGSH, SIM2, SINHCAF, SLC10A7, SLC11A2, SLC25A29, SLC35B3, SLC38A1, SLC39A3, SLC6A6, SLMAP, SMARCA4, SMCHD1, SMG7, SMTN, SNRPA1, SNX5, SON, SPATA33, SPG7, SRGAP1, SRP54, SRRM2, SRSF10, STAMBP, STAU1, STAU2, STRAP, STX3, SUCO, SYNRG, SYTL2, TASOR2, TBC1D14, TBC1D20, TCERG1, TCF3, TCTN3, TDP1, THEM4, TIA1, TIAL1, TIMM23B, TKT, TMBIM1, TMEFF2, TMPO, TNFRSF1A, TNIP2, TNRC6A, TOM1L1, TPM1, TPM3, TPP2, TRNT1, TRRAP, TSEN2, TSPAN3, TTI1, TTLL5, TUBGCP2, TXNRD1, UBE2I, UBE3A, UIMC1, UQCC1, USP37, USP54, USP7, VDAC3, VEZT, VPS13B, VPS13D, VPS26C, VSIG10, WDR43, WDR48, WDR74, WDR75, WNK1, WSB1, WWP2, XPNPEP1, XYLB, YBX1, YME1L1, ZC3H11A, ZC3H15, ZDHHC3, ZFYVE21, ZFYVE26, ZMYM2, ZMYND8, ZNF107, ZNF141, ZNF195, ZNF207, ZNF215, ZNF254, ZNF384, ZNF462, ZNF496, ZNF544, ZNF714, ZNF789, ZSWIM7, ZXDC
Column: 13046_2024_2986_MOESM4_ESM.xlsx-Table_S9-_Sheet_1-Unnamed_1

Genes (30): ABHD11, ALDOA, ARHGEF11, BUB3, CBLL1, CLK4, CSTF3, DNAJB6, E2F6, EIF4E2, FASTKD4, GALNT10, GIT2, HM13, INO80E, KDM6A, MARCHF7, MCM5, NBPF1, OXR1, RACK1, REPS1, RUFY3, SETD4, SLC39A3, TIMM23B, VSIG10, WDR48, ZSWIM7, ZXDC
Column: 13046_2024_2986_MOESM5_ESM.xlsx-Supplementary_Table_S10-Unnamed_1

Paper: PMC10898177 (part 3 of 3)
